Paper: PMC6672014
Source: Rummagene, which extracts columns of genes from supplementary tables. Genes are given as human symbols even where the study used another organism, and not in the table's order.

Column: 41598_2019_Article_47581.nxml--Gene_ID
Caption: Cells were transfected with 10 pmol of miR-61**2**  Downregulated common genes from Venn diagramFCHIST4H4HIST1H3IHIST1H3JHIST1H3HHIST1H3BHIST1H4AHIST1H4FHIST1H1DHIST1H2BBHIST1H4IHIST1H2BGHIST1H3FHIST1H2AGDUSP19PPM1NRPL22L1GBP1TIMM10STEAP1NXT2ZDHHC11BGPR65
Genes (21): DUSP19, GBP1, GPR65, H1-3, H2AC11, H2BC3, H3C10, H3C11, H3C12, H3C2, H3C7, H4C1, H4C16, H4C6, H4C9, NXT2, PPM1N, RPL22L1, STEAP1, TIMM10, ZDHHC11B
